Paper: PMC13643265
Source: Rummagene, which extracts columns of genes from supplementary tables. Genes are given as human symbols even where the study used another organism, and not in the table's order.

Column: v1.xml-Table_2-Target
Genes (7): CDH17 EGFR ERBB2 ERBB3 GUCY2C MUC1 TACSTD2
